Paper: PMC7974891
Source: Rummagene, which extracts columns of genes from supplementary tables. Genes are given as human symbols even where the study used another organism, and not in the table's order.

Column: jcav12p2206.nxml--name
Caption: normal endometrium, 4227 DEGs were screened out, in which 2768 DEGs were up-regulated and **1**  The degree, betweenness and closeness of the 10 hub genesTP53EGFAPPIGF1IL1BDLG4FOSCTLA4CDK1STAT1
Genes (10): EGF, APP, IGF1, DLG4, FOS, CDK1, CTLA4, IL1B, TP53, STAT1
